Gene lists read by software from the paper's tables and supplementary files (Rummagene). Names were converted to human gene symbols, whatever the organism studied; row order is not kept.

Genes (7): APP CHRNE HS3ST1 IL34 PLCG2 SHARPIN SPPL2A
Column: 41467_2021_Article_22491.nxml--Unnamed_1
Caption: Next, we aimed at replicating the associated loci in **1**  Association for the AD loci selected for follow-upClosest genePRKD3/NDUFAF7SHARPINPLCG2CHRNEAPPHS3ST1IL34ELK2APSPPL2A

Genes (30): ABCA7 ACE ADAM10 APH1B APP BIN1 CASS4 CD2AP CD33 CLU CR1 ECHDC3 EPHA1 FERMT2 HS3ST1 IL34 INPP5D IQCK MS4A4A PICALM PILRA PLCG2 PTK2B SCIMP SHARPIN SORL1 SPI1 SPPL2A TREM2 TREML2
Column: 41467_2021_22491_MOESM4_ESM.xlsx-Supplementary_Data_3-Unnamed_2
Caption: Supplementary Data 1–8

Genes (30): ABCA7 ABI3 ACE ADAM10 APH1B APP BIN1 CASS4 CD2AP CD33 CLU CR1 ECHDC3 EPHA1 FERMT2 HS3ST1 IL34 INPP5D IQCK MS4A4A PICALM PILRA PLCG2 PTK2B SCIMP SHARPIN SORL1 SPI1 TREM2 TREML2
Column: 41467_2021_22491_MOESM4_ESM.xlsx-Supplementary_Data_4-Unnamed_9
Caption: Supplementary Data 1–8

Genes (30): ABCA7 ABI3 ACE ADAM10 APH1B APOE APP BIN1 CD2AP CD33 CHRNE CLU CR1 ECHDC3 EPHA1 FERMT2 HLA-DRB1 HS3ST1 IL34 INPP5D MS4A4A PICALM PILRA PLCG2 PTK2B SCIMP SHARPIN SORL1 SPI1 TREML2
Column: 41467_2021_22491_MOESM4_ESM.xlsx-Supplementary_Data_4-Unnamed_11
Caption: Supplementary Data 1–8

Genes (33): ABCA7 ABI3 ACE ADAM10 APH1B APP BIN1 CASS4 CD2AP CD33 CHRNE CLU CR1 ECHDC3 EPHA1 FERMT2 HLA-DRB1 HS3ST1 IL34 INPP5D IQCK KANSL1 MS4A2 PICALM PILRA PLCG2 PTK2B SCIMP SHARPIN SORL1 SPI1 TREM2 TREML2
Column: 41467_2021_22491_MOESM4_ESM.xlsx-Supplementary_Data_5-Unnamed_1
Caption: Supplementary Data 1–8

Genes (94): ABCA7 ACE ACP2 ADAM10 ADGRF4 AGBL2 AGFG2 AP4M1 APH1B APOC1 APOE APP ARHGAP45 BCAM BCL3 BIN1 C1QTNF4 CASS4 CBLC CCDC83 CD2AP CD33 CEACAM20 CELF1 CHRNA2 CHRNE CKM CLASRP CLPTM1 CLU CNN2 CR1 CR1L CR2 CSTF1 DDB2 EPHA1 EPHX2 FERMT2 FNBP4 GP1BA GPC2 IGSF23 IL34 INPP5D LRCH4 MADD MARK4 MCM7 MINDY2 MINK1 MS4A2 MS4A3 MS4A4A MS4A4E MS4A6A MS4A6E MTCH2 MYBPC3 NECTIN2 NR1H3 NUP160 NYAP1 OARD1 PICALM PILRA PLEC PRKD3 PSMC3 PTK2B RABEP1 RAPSN RELB RTF2 SCARA3 SHARPIN SLC24A4 SLC39A13 SORL1 SPATC1 SPDYE3 SPI1 STAG3 TAF6 TOMM40 TREML2 TSC22D4 USP6 ZCWPW1 ZKSCAN1 ZNF232 ZNF3 ZNF594 ZSCAN21
Column: 41467_2021_22491_MOESM4_ESM.xlsx-Supplementary_Data_16-Unnamed_13
Caption: Supplementary Data 1–8

Genes (106): ABCA7 ACE ACMSD ADAM10 AP4M1 APOC1 APOC2 APOC4 APOE APP ARHGAP45 BCAM BCL3 BIN1 C17orf107 CARF CASS4 CBLC CCDC6 CCDC83 CD2AP CD33 CEACAM16 CEACAM19 CHRNA2 CHRNE CKM CLASRP CLPTM1 CLU CNN2 CNPY4 CR1 CR1L DMPK DMWD DOC2A EPHA1 ERCC2 FBXO46 FCER1G FERMT2 GAL3ST4 GEMIN7 GPC2 HBEGF ICA1L IGSF23 INPP5D ITGA2B KAT8 KLC3 LILRA5 LYPD5 MARK4 MEIOSIN MINDY2 MINK1 MS4A2 MS4A3 MS4A4A MS4A4E MS4A6A MTSS2 MYBPC3 NDUFAF7 NECTIN2 NKPD1 PICALM PILRA PLCG2 PLEKHA1 PPP1R37 PSMC3 PTK2B PVR PVRIG RABEP1 RAPSN RELB RSPH6A SCIMP SIGLEC5 SIX5 SLC24A4 SLC39A13 SLTM SORL1 SPI1 SPRED2 SSH2 STAG3 TLCD3B TOMM40 TRAPPC6A TREM2 TTLL10 USP6 USP6NL WDR12 ZFP3 ZKSCAN1 ZNF232 ZNF3 ZNF646 ZNF652
Column: 41467_2021_22491_MOESM4_ESM.xlsx-Supplementary_Data_17-Supplementary_Data_17_Genes_significantly_associated_with_AD_in_gene-based_association_tests
Caption: Supplementary Data 1–8

Genes (106): ABCA7 ACE ACMSD ADAM10 AP4M1 APOC1 APOC2 APOC4 APOE APP ARHGAP45 BCAM BCL3 BIN1 C17orf107 CARF CASS4 CBLC CCDC6 CCDC83 CD2AP CD33 CEACAM16 CEACAM19 CHRNA2 CHRNE CKM CLASRP CLPTM1 CLU CNN2 CNPY4 CR1 CR1L DMPK DMWD DOC2A EPHA1 ERCC2 EXOC3L2 FBXO46 FCER1G FERMT2 GAL3ST4 GEMIN7 GPC2 HBEGF ICA1L IGSF23 INPP5D ITGA2B KAT8 KLC3 LILRA5 LYPD5 MARK4 MINDY2 MINK1 MS4A2 MS4A3 MS4A4A MS4A4E MS4A6A MTSS2 MYBPC3 NDUFAF7 NECTIN2 NKPD1 PICALM PILRA PLCG2 PLEKHA1 PPP1R37 PSMC3 PTK2B PVR PVRIG RABEP1 RAPSN RELB RSPH6A SCIMP SIGLEC5 SIX5 SLC24A4 SLC39A13 SLTM SORL1 SPI1 SPRED2 SSH2 STAG3 TLCD3B TOMM40 TRAPPC6A TREM2 TTLL10 USP6 USP6NL WDR12 ZFP3 ZKSCAN1 ZNF232 ZNF3 ZNF646 ZNF652
Column: 41467_2021_22491_MOESM4_ESM.xlsx-Supplementary_Data_17-Unnamed_8
Caption: Supplementary Data 1–8

Genes (36): ADAM10 APOC1 APOC2 APOC4 APOE BCAM CBLC CCDC83 CD2AP CHRNA2 CKM CLPTM1 CLU CR1 EPHA1 ERCC2 KLC3 MINDY2 MS4A3 MS4A4E MYBPC3 NECTIN2 PICALM PLCG2 PSMC3 PTK2B RABEP1 SCIMP SLC24A4 SLC39A13 SLTM SPI1 STAG3 TOMM40 TRAPPC6A USP6
Column: 41467_2021_22491_MOESM4_ESM.xlsx-Supplementary_Data_18-Unnamed_1
Caption: Supplementary Data 1–8

Genes (38): ACE ADAM10 APOC1 APOC2 APOC4 APOE BCAM CBLC CCDC83 CD2AP CHRNA2 CKM CLPTM1 CLU CR1 EPHA1 ERCC2 EXOC3L2 KLC3 MINDY2 MS4A3 MS4A4E MYBPC3 NECTIN2 PICALM PLCG2 PSMC3 PTK2B RABEP1 SCIMP SLC24A4 SLC39A13 SLTM SPI1 STAG3 TOMM40 TRAPPC6A USP6
Column: 41467_2021_22491_MOESM4_ESM.xlsx-Supplementary_Data_18-Unnamed_3
Caption: Supplementary Data 1–8

Paper: PMC8184987
